Paper: PMC9569568
Source: Rummagene, which extracts columns of genes from supplementary tables. Genes are given as human symbols even where the study used another organism, and not in the table's order.

Column: ijms-23-11305.nxml--Gene
Caption: has progressed beyond epidemiological and physiological elements to molecular biology, genetics, and nutritional genomics. **Table 1**  Genes altered by nutrients and related diseasesNAT2GSTM1, ADHAflatoxins (polluted grains)CYP2E1APOA2APOA5APOEChREBPCYP7A1DATFASNFOXA1FOXA2FTOGATA4HSD11B1HSD11B2ICAM1Insulin signalling genesLEPMTHFR
Genes (17): MTHFR LEP APOE GATA4 FOXA2 APOA2 FTO CYP7A1 FASN HSD11B1 SLC6A3 ICAM1 HSD11B2 CYP2E1 APOA5 NAT2 FOXA1
